Paper: PMC7394247
Gene lists read by software from the paper's tables and supplementary files (Rummagene). Names were converted to human gene symbols, whatever the organism studied; row order is not kept.

Column: Table_4.XLSX-Sheet1-Unnamed_1
Caption: used to display the genes that were significantly upregulated (Supplementary Table 3) and downregulated (**Supplementary Table 4**)  Genes downregulated in vitrified porcine cloned blastocyst  Click here for additional data file
Genes (115): ABHD14A, ACBD4, ACTA1, ADGRE3, ADRB2, AGPAT3, AKAP6, ALDH1A1, APOA1, ART3, BAD, BDNF, CA1, CALML5, CCDC175, CCND2, CELA2A, CHAC1, CLIC2, CPS1, CYP1A1, DDX25, DHRS3, DNM3, EDDM3B, ELAVL2, ELOVL2, ENPP1, EPHX1, EPOR, ETNPPL, EVL, FABP5, FAM237B, FGB, FGF21, FSIP1, FYN, GABRB3, GATM, GDF15, GLRB, GTF2A1L, H2AC25, ICAM2, ISYNA1, ITIH1, KRT32, KRT5, LDHB, LSMEM1, LUZP1, MAGEB3, MARCHF11, MFSD2A, MIDEAS, MKX, NAGLU, NQO1, NTRK3, PCP4L1, PDK4, PECAM1, PECR, PGM5, PHLDA3, PIP4K2B, PLPP1, PNLDC1, PRKACB, PTHLH, RCAN2, REEP1, RGL1, RNASE1, RNASE12, S100A4, SACS, SAXO2, SCIN, SCTR, SERPING1, SHISA2, SLC10A1, SLC15A1, SLC1A4, SLC36A2, SLC66A3, SLC7A1, SLC7A11, SLC7A5, SLCO1A2, SLPI, SRARP, STC2, STK31, STMN2, TAC1, TAF7L, TCEAL7, TCTA, TERB1, TGM5, TLR4, TMC1, TMEM139, TPM2, TSC22D3, UBE2S, UCHL1, ZNF287, ZNF461, ZPBP, ZPBP2, ZSCAN30

Column: Table_3.XLSX-Sheet1-Unnamed_1
Caption: the |log2| ≥ 2 was used to display the genes that were significantly upregulated (**Supplementary Table 3**)  Genes upregulated in vitrified porcine cloned blastocyst  Click here for additional data file
Genes (60): ALB, ARRDC3, ARRDC4, ASPN, BHLHE40, C19orf44, CAVIN2, CCL1, CCL27, CCN2, CD68, CHODL, CHRNA5, CNP, DUSP6, E2F8, EDN1, EGR1, ELL3, EML1, EMP1, ENTREP1, ERBIN, F2R, FAM114A1, FBLIM1, GORASP1, GRIP1, GULP1, KLF10, KLK7, KRT7, LHFPL2, LIMA1, LURAP1, MAMDC2, MAP2K3, MYBL1, NMB, NPHP1, P2RY14, PAIP2B, PAM, PLAAT3, PRSS23, S100A5, SCN3B, SERPINB8, SLC26A2, SSBP4, SVIL, SYNPO2, TBX6, TLR2, TNN, TRIM29, TSPAN2, TXNIP, WNT10B, ZFP36L1

Column: Table_2.XLS-Sheet1-Supplementary_Table_2_Porcine-specific_primer_sequences_used_in_the_study
Caption: P621-01 according to the manufacturer's instructions. The details related to primers are present in **Supplementary Table 2**  Porcine-specific primer sequences used in the study  Click here for additional data file
Genes (9): CCL27, ERBIN, GDF15, RMDN2, SERPINB8, SLC66A3, SLC7A11, STMN2, SVIL
